Paper: PMC7812995
Source: Rummagene, which extracts columns of genes from supplementary tables. Genes are given as human symbols even where the study used another organism, and not in the table's order.

Column: CCR3-9-185-s001.xlsx-Sheet1-Supplementary_Table_1_List_of_sequenced_genes
Caption: tumor cell content was higher than 50%. The exons of 409 cancer‐related genes (Table **S1**)  Tab S1  Click here for additional data file
Genes (408): TAF1, ETV4, SDHB, TAF1L, RARA, UGT1A1, CTNNB1, NBN, ESR1, AURKB, FZR1, CKS1B, GDNF, FOXP1, TCL1A, TGM7, BCL6, LIFR, HNF1A, CILK1, PIK3CG, RB1, IRF4, APC, MDM4, IKBKB, SSX1, MAPK8, FANCD2, MPL, CHEK1, KLF6, GATA2, MSH2, FLI1, MARK1, FANCA, MDM2, GRM8, SH2D1A, HCAR1, CCND2, PPARG, TBX22, DDB2, IGF2R, TRIM24, CHEK2, CREB1, PIK3R1, EGFR, IL7R, BCL11B, RET, SMARCB1, MET, MYC, ACVR2A, NOTCH4, KIT, NOTCH2, AKAP9, MBD1, ADAMTS20, KEAP1, PRKAR1A, ABL2, MSH6, HOOK3, IGF2, TRRAP, XRCC2, DDR2, FLT1, SMO, LAMP1, ARNT, ATR, SOCS1, PBX1, MLLT10, HSP90AB1, REL, TNFAIP3, MYH11, PKHD1, DDIT3, MAP3K7, RNF2, AR, ATRX, FGFR4, PALB2, SF3B1, MYH9, MTRR, KMT2C, FLT4, CYP2D6, BRIP1, PAX3, NUP98, CCNE1, MLH1, FANCC, EPHA7, TSC2, IKZF1, CMPK1, TLR4, POT1, NFKB1, FOXO3, IDH2, THBS1, DPYD, GNAQ, NCOA2, MTOR, MALT1, NPM1, TPR, CYLD, PDE4DIP, PTPRD, TNFRSF14, FGFR2, CTNNA1, BIRC2, MAP2K4, KAT6B, PTPN11, CRKL, CDK6, EPHB4, TET1, JUN, PAK3, ATM, SMAD2, EP400, PIM1, MAP2K1, EPHB1, GUCY1A2, MUTYH, AXL, CBL, LTK, IDH1, PML, CDKN2C, PMS2, RNASEL, NTRK3, WAS, CREBBP, CIC, PIK3CB, FOXO1, EPHB6, ITGB3, PLAG1, FAS, LPP, CSF1R, RPS6KA2, TSHR, BAP1, GNAS, PTGS2, PIK3CD, LRP1B, ADGRB3, MARK4, RAD50, PDGFRB, JAK3, FLCN, RAF1, BCL2L1, ETV1, ARID1A, IL2, COL1A1, AKT2, MAGEA1, FANCF, PLCG1, STK36, AKT3, SOX2, TCF12, DAXX, HIF1A, FN1, IGF1R, PAX7, WT1, FGFR1, ERCC1, TIMP3, PIK3CA, GATA3, SAMD9, SDHD, ERCC4, MYCL, LTF, XPA, ASXL1, MAPK1, ERCC5, BIRC5, FH, DNMT3A, EP300, CRBN, G6PD, SUFU, UBR5, TOP1, SETD2, NCOA4, VHL, KMT2A, ETS1, FBXW7, SBDS, ERG, BCL2, BLNK, CDK12, BCL11A, CDK4, PDGFRA, SMARCA4, AFF1, PMS1, CDKN2A, MAGI1, NUP214, IL6ST, PBRM1, BCL2L2, CD79A, PER1, SEPTIN9, FLT3, MTR, MAFB, EXT2, BRAF, ADGRA2, RHOH, NLRP1, ARID2, SGK1, JAK1, KAT6A, CD79B, CEBPA, WRN, TCF7L2, BCR, ABL1, DEK, RRM1, CDC73, ITGA9, KDM5C, CCND1, PSIP1, CSMD3, PARP1, MEN1, RUNX1T1, TFE3, EML4, MAML2, FANCG, USP9X, BCL10, EPHA3, PAX5, PIK3C2B, NIN, ERCC2, PPP2R1A, RNF213, BMPR1A, XPO1, DCC, BCL3, CDH1, ADGRL3, MN1, CARD11, GNA11, BCL9, TRIP11, NF2, MITF, XPC, CDH11, MAF, IL21R, TGFBR2, AMER1, ERBB3, KDR, TRIM33, SDHC, ITGB2, CYP2C19, MYCN, EXT1, MAP2K2, RUNX1, MYD88, PTEN, ATF1, KRAS, PRDM1, SOX11, MYB, SYK, PTCH1, JAK2, DICER1, AURKA, TNK2, PGAP3, GATA1, HSP90AA1, DST, ERCC3, PIK3R2, CDH20, NOTCH1, ROS1, TCF7L1, NSD1, RALGDS, FOXL2, BLM, NF1, CDKN2B, ING4, CDK8, MCL1, SDHA, NSD2, NUMA1, BTK, PRKDC, HLF, TLX1, NRAS, LCK, FGFR3, SMUG1, NFE2L2, TP53, PLEKHG5, IKBKE, NCOA1, MUC1, CDH5, STK11, ERBB2, AURKC, ZNF521, RECQL4, ITGA10, POU5F1, CRTC1, TAL1, FOXP4, MMP2, PDGFB, EZH2, BUB1B, ALK, IRS2, CDH2, ZNF384, TCF3, BRD3, KDM6A, NFKB2, PHOX2B, KNL1, SRC, AKT1, PAX8, TET2, NTRK1, NKX2-1, PTPRT, MRE11, ERBB4, TSC1, BIRC3, SMAD4, SYNE1, AFF3, HRAS
